Source: Rummagene, which extracts columns of genes from supplementary tables. Genes are given as human symbols even where the study used another organism, and not in the table's order.

Genes (57): ACSM1, AMACR, ANLN, APOC1, APOE, ARHGAP32, AURKA, BIRC5, BUB1B, CAMKK2, CCNB1, CDK19, CENPF, CENPU, CGREF1, CHDH, COL1A1, CRACR2B, CYP2J2, DLX1, DLX2, DNAH5, DUS1L, ELL3, EPCAM, ERG, EZH2, FAM222A, GJB1, HPN, ITGBL1, IVD, MAL2, MARCKSL1, NCAPG, NETO2, NUP210, NUSAP1, PDLIM5, PPP1R14B, PRR11, RAB17, RAB39B, RCC1, RRM2, SIM2, SLC19A1, SLC29A2, SMIM22, SOX4, TBX1, TK1, TMC5, TOP2A, VAV2, YPEL1, ZIC2
Column: 5500416.f1.docx-1-Supplementary_Table_2_The_115_DEG_GEO
Caption: Supplementary Table 1: three GEO datasets. The GSE38241, GSE3325, and GSE46602 microarray datasets were downloaded from the NCBI GEO dataset, which contained 67 tumor samples and 41 normal prostate samples. The table describes the dataset ID, references, and Gene Expression Omnibus Platform information of each GEO datasets. Supplementary Table 2: the 115 DEG_GEO. The NCBI Web analysis tool “GEO2R” was used to collect and evaluate the differences in the selected GEO datasets, and the 115 differential gene expression data matrix was generated with P ≤ 0.05 | Log FC | ≥1 as the standard. Adj.P.Val: adjusting P value. Log FC: logarithmic fold change. Supplementary Table 3: top 100 DEGs of the TCGA_PRAD data. DEGs of normal and cancer samples in TCGA-PRAD RNA-seq counts data was screened using the “EdgeR” R package based on the overdispersed Poisson model. Using P ≤ 0.05 | Log FC | ≥1 as criteria, the differential gene expression data matrix was obtained, and the top 100 target genes were selected for further analysis, 14 upregulated genes and 86 downregulated genes. Supplementary Table 4: the 62 common genes derived from the intersection of GEO-DEGs and the TCGA-DEGs. The 62 upregulated genes were obtained from overlapping parts of GEO-DEGs and TCGA-DEGs datasets for further analysis. Supplementary Table 5: top 10 in network node ranked by MCC method. Supplementary Table 6: the pathways were associated with the hub genes in prostate cancer. Supplementary Table 7: the expression of 3 hub genes was positively correlated with the activation of the pathways. Supplementary Table 8: the hub gene-drug-TOP 90 (∣Raw‐cs | >95, N ≥ 3). Ninety small-molecule drugs closely related to PCa were screened from DEG in the green module using CMap online database. Raw-SC ranged from -100 to +100; negative values indicated that the signal biology could be prevented or slowed down. Pert_id: Perturbagen ID; Raw-cs: raw-connection score; Cell iname: the type of cell line that the drug is treating; Moa: CMap mode of action analysis. Supplementary Table 9: information of abbreviations. The main abbreviations mentioned in the manuscript are shown in the table below. Supplementary Figure 1.1: heatmap of the top 115 DEG_GEO. Top 108 upregulated genes and top 7 downregulated genes were described by heatmap based on P value and Log FC value. Rows and columns represent genes and datasets, respectively. Red and blue indicate upregulation and downregulation of gene expression, respectively. Log FC: logarithmic fold change. Supplementary Figure 1.2: heatmap of the top 100 TCGA-PRAD counts data. Based on P value and Log FC, the heatmap showing the top 14 upregulated genes and the top 86 downregulated genes, respectively. Each row represents a gene, and each column represents a dataset. Red means upregulation, and blue means downregulation. Log FC was calculated according to “EdgeR” R package. Supplementary Figure 2: external validation of TOP2A, NCAPG, and BUB1B gene expression levels  [...]

Genes (54): ABRACL, AGR2, ALDH3B2, AP1S3, APOF, ATP11A, BICD1, C2orf72, CDC25A, CECR2, CHD1L, CRAT, CTHRC1, CYTH2, E2F3, ECT2, EIF4EBP1, ENC1, ERGIC1, FAM234B, FNIP2, GART, H3C6, HECTD4, HOXC6, HPCAL1, INSM1, KCNG3, KCNH8, MCF2L, MGAT4B, MICAL2, MKI67, MS4A8, MYEF2, NIPA1, NME1, OR51E2, PCTP, PKIB, PLEKHB1, RAB40C, SBK1, SPIN4, SRM, SULF1, TDRD1, TMTC4, TRAF7, TRIB1, TRPM8, TUBB2A, UAP1, XYLB
Column: 5500416.f1.docx-1-Supplementary_Table_2_The_115_DEG_GEO_4

Genes (49): ABCG2, ABHD6, ACSL6, AKR1B1, ANO1, ANXA13, AQP2, ATP13A4, CA2, CLDN2, CRTAC1, CYP19A1, CYSLTR2, EMX2, EPHA10, FRMD3, HOXB6, HOXB8, HPN, KCNJ5, KCP, KIRREL3, KLHL14, LAPTM4A, MCF2, MFSD2A, MGAM, MRO, NDRG4, NKX2-3, PAQR8, PATE2, PATE4, PIP, PLA2G4A, PNMT, PTGES, RASL10B, RHEX, SERPINA5, SLC16A12, SLC2A9, SLC45A2, SPINK13, SPINK2, STAC2, TMEM114, WNT9B, WWC3
Column: 5500416.f1.docx-2-Supplementary_Table_3_Top_100_DEGs_of_the_TCGA_PRAD_data

Genes (49): AMACR, ARHGEF40, CGREF1, CLU, CRISP1, EVA1A, FUT3, G0S2, GCNT4, GLIS3, GNAO1, GPRC5B, GSTM3, HOXB9, HOXC6, HS3ST5, KCNJ15, KCNQ1, LPCAT2, LPL, LRFN1, ONECUT2, PAEP, PAX2, PDK4, PIK3C2G, PLLP, PRDM16, PYCR1, QPRT, RAB11FIP2, RHOBTB2, SACK1A, SEMG1, SEMG2, SIM2, SLC13A2, SLC28A3, SLC31A2, SLC46A2, SLCO4C1, SLMAP, SNAP25, ST6GALNAC4, TMEM171, UGT2B7, UNC5B, ZIC2, ZIC5
Column: 5500416.f1.docx-2-Supplementary_Table_3_Top_100_DEGs_of_the_TCGA_PRAD_data_4

Paper: PMC9556187
